Source: Rummagene, which extracts columns of genes from supplementary tables. Genes are given as human symbols even where the study used another organism, and not in the table's order.

Genes (351): IL13RA2, ASB16, MED16, LRRC56, CACNA1A, CYP27B1, POLE, OSBPL8, BCR, PTPRO, FXYD7, ZSCAN1, TMEM132D, HINFP, SYAP1, RAB40B, BOLA2, TMEM132C, BTRC, CBX6, PRMT1, CCNE1, BSPRY, DUT, OPTN, ZCCHC12, DESI1, WFDC2, ASTN2, IER2, ECPAS, BAIAP2, KIF3B, MAFG, UTP14A, ZNF223, CNIH2, RAB40C, TCP11L1, RALGAPA1, ITFG1, SLC9A7, CYP2A6, TFE3, C19orf73, NRIP1, ADAM20, LENG9, CWF19L1, RDH11, PNMA8B, WDR25, JPT1, MEIS2, DEGS2, ADCY9, DDN, TMEM179, PHOSPHO1, TRIP11, PTGES3, CHRNA7, KCNC3, PCSK2, DYM, C2CD5, FLCN, CCDC3, SIX4, DCAF12L2, SKA1, PRMT7, BRI3BP, DDX54, UBE2I, CACNG8, DMKN, FLOT2, DNAJA3, ANKRD26, ZMYND19, ATF5, DTWD1, ZNF556, HROB, LTK, SMIM45, UBAP2, XRRA1, AMIGO2, ZNRF1, PCCA, CAMK1D, TCERG1L, ECSIT, ATRX, N4BP1, TPCN2, LOC102724594, ZDHHC21, NXPH3, RTL8B, C1QL3, TEX30, NR4A3, MOCOS, SLC2A6, LRRC4B, TM6SF1, OTUB2, MPHOSPH8, SHISAL1, SPIRE2, PKMYT1, TMEM200C, DHRS13, ATP6AP2, CHMP1B, PFAS, RNASEH2B, DCAF11, SLC38A1, CBLN2, UBXN6, NEFL, FXR2, GBF1, CDADC1, ZNF668, USP11, ZNF329, CAPRIN1, HYOU1, XYLT2, BCL7A, PANK1, SLC35C1, CARMIL3, RASGRP2, AHNAK2, FANCF, LRRC37A, DBP, TRUB2, TSC1, INTS5, PPP1R1A, RAI1, DCAF10, SAMM50, FADS6, CALM3, FRY, SLC45A4, ARMCX2, EPB41L3, HABP4, EXOSC2, CACNA1I, VAPB, PNMA1, FGF13, RTN3, MOSPD1, RAPGEFL1, KCNK4, NOS1, GALNT16, FBXO21, SLC16A7, KNDC1, PARPBP, SLC39A6, POLR2A, KPNB1, UBR7, STRC, AMBRA1, GNRH2, BBS4, AVP, REM2, SYT7, FRRS1L, ACLY, METTL22, GALT, MC1R, SPOCK2, FAM110B, TUBG1, MSL3, SCRT2, TTC7B, GLRA2, ASGR1, CD82, PDE4C, CALHM1, TIMM22, GRB2, TSPYL2, CCNF, FBXL14, TESC, ACR, PELI3, DEAF1, FAAP24, TAB3, FBXL15, TOP1, UBFD1, SLC16A2, SYT13, SLC47A1, CLCN7, GPATCH1, YWHAB, HS6ST3, CPNE7, DBNDD1, ZFP64, ASPG, GRAMD1B, KCNC2, MYO5A, YBX2, SESN3, MAP3K14, DOC2B, EIF4G2, RGS6, THAP11, WASHC5, DCC, SNURF, ADGRL1, EIF3L, DDRGK1, SMARCA2, TBC1D24, CCDC177, PLBD2, KLHL35, CEND1, GVQW3, PDXP, SPTB, ADAMTS10, INPP5A, TRIM32, CFAP20, LIAT1, DACT1, ADPRHL1, JAG2, CRY2, INPP5F, NONO, SENP8, ESRRA, MGAT3, EARS2, GNG7, ESRRB, DSN1, PGK1, IGFBP6, SFRP5, PTF1A, PRPS1, ELK1, INO80C, CNTN1, LZTS3, KLHDC4, CSNK1G1, GGNBP2, CACNB2, UNC119, INSYN1, MAP1LC3A, GCAT, TIRAP, PKNOX2, GNB1L, GNB3, DOC2A, KIF21A, COASY, EDC4, MBOAT7, CIAPIN1, SULT2B1, PNMA8C, HDX, SIRAL2, VSTM2L, GLOD4, ZNF551, PDXDC1, NAP1L2, SQLE, PKIG, PNCK, RAB15, ZNF610, CABIN1, GUCY1A2, NDRG4, CYP1A1, SBK1, IARS1, SCN3B, WIZ, DGKZ, ACOT9, ALDOC, ZNF74, PLD3, EPB41L4B, KCTD14, ADRA1D, JPH3, PPP1R3E, NECAB2, OTUB1, DHDH, NETO2, PANX2, ZDHHC15, CDK8, LBHD2, TSPAN7, TBC1D8B, KLHDC2, APLP2, RRP12, HRH3, UBL3, CACUL1, NEDD4L, RRM1, MMP24OS, ZFP90, XK, ZNF280B, ZNF628, TNPO2, DUOX2
Column: elife-70779-fig8-data2.xlsx-Raw_enrichment_results-Unnamed_308
Caption: of the adjusted p-value of each term. See also Figure 8—source data 1 and **Figure 8—source data 2**  Enrichment results of the genes in the consensus module (colored ‘turquoise’)

Genes (350): MBOAT7, UBXN2B, ESYT1, ALDOC, CRHR1, ALDH1B1, OPTN, INTS6, SLC2A13, RRP7A, MBD2, CAPN5, AFG2B, ZNF410, PPP4R4, KL, EVPL, ZNF41, ZNF630, KCNK15, AVP, MIEF1, SLC27A4, CDH3, UPK1A, RPS6KA4, CSNK2A2, CDK16, RANGRF, AACS, PPFIA3, AMIGO2, RTBDN, SLC22A17, CPT1C, FLRT1, GRP, MMP24OS, CORO7, ARHGDIA, PGAM5, EPS8L2, HSPA14, NOTUM, B4GAT1, PTPN3, SEZ6, PLA2G15, DMKN, GOT2, TCF25, BEGAIN, GOLGA7B, PRPS2, EDC4, SPHK2, GTSE1, TMSB15A, RTL10, TAFA2, KCNJ1, MAPK8IP3, PGK1, SLC8A3, LRTM2, CBX7, MEI1, KSR2, FUT1, AP1M1, CBLN1, LONP2, PRSS8, POLR2A, NRGN, DACT3, ZNF233, SULT1A2, CATSPERZ, ACACA, DYNLT3, MYG1, ZNF559-ZNF177, GALNT18, ACTN1, MED6, ADAMTS13, NT5DC3, DHRS13, BRINP1, TSPAN18, CFAP119, NALCN, ATG13, DNAJC25, BMERB1, MYO15A, VLDLR, GID4, XK, ATP6AP2, KCNS1, TMOD1, USP25, LENG9, ATRN, BLCAP, SLC25A14, KLHL22, CPLX3, GLYR1, TOMM34, NAV3, SSBP4, GPHN, KCNH4, SPRING1, ZNF587B, RILP, FBXO21, RTL8C, STK26, SLC39A6, TBCD, UBFD1, TRIM72, CALM3, FHOD3, BRMS1L, DAGLA, EFNB3, NLRP2, BAIAP2L2, EPB41L4B, HIF1AN, METTL1, TACC2, TTI1, ZSCAN2, CACNA1A, LMNTD2, MYO5B, SPTBN4, MTFMT, GABPB1, HTR7, TBKBP1, GGA3, TSNARE1, LRRC37A2, MICU1, ADISSP, SULT1A4, PSPC1, KLHDC4, DPP3, CRY2, WDR44, CHM, IPO4, ZSWIM4, TRIM32, ABCG4, EIF3A, RLIM, TUBGCP2, CPNE6, SPRED1, RPS6KA6, ADAMTSL2, CEP170B, CSTF3, RTL9, FAM117A, CTSA, TMEM200C, FGF8, RBBP7, TEDC2, TMEM179, PHF24, WDR24, ZFP1, CCDC106, CNTN5, EFNB2, PPP2R2D, ZNF528, EPN3, DCAF4, ALG8, NETO1, DLG4, OSBPL8, WASHC5, RSPH14, CHODL, GEMIN4, MAGEC3, MAGED2, PNMA2, PARVB, MRM3, LHB, RHEBL1, KCTD2, STX17, SYP, THNSL1, ISLR2, CDKL1, WARS1, SVIP, SKIDA1, TRIB1, HCN4, KCNJ4, PARP6, ZNF57, USP5, UNC79, KPNA3, CASK, MASTL, SLC24A3, ZSCAN18, CDS2, CDC50B, TMEM106C, NEURL1, EIF2S3, SHANK3, C10orf95, RANGAP1, MAGEE1, FLOT2, IRF2BPL, FRMPD4, WASF3, BCAT1, SLC27A2, SLC38A8, SEMA6B, RIMBP2, AFG3L2, DNASE1L1, POLR2C, B3GNT4, R3HDM4, RETREG3, TUBG2, GABRB3, EXOSC1, KCNC3, WIPF2, MAP4K2, ARHGAP36, ZSCAN22, ALDH1A2, CITED1, LGMN, EDN3, MOCOS, RPH3AL, SPATA2L, SLC25A22, CACNA1B, WDR88, ZNF618, CMAS, SLC9A6, CDH24, TUBB3, PRIM1, DCC, RITA1, LBHD1, CLDN6, PLCXD1, TMUB2, GDPD5, DNMT3B, EIF5, JAG2, JKAMP, KLK10, ZFTA, ADORA2A, TSHZ3, PPHLN1, ANKRD54, ALKBH8, ATP6V0C, DOK5, PNMA8A, ADAMTS8, CABLES2, DCTN5, PHKB, ZNF69, PDHX, CHIC1, PLEKHD1, FREM1, SLC12A6, VPS11, UBAP1, USP22, NEU3, LRRC57, NXPH3, SCN3B, CYP1A1, OXGR1, NKRF, ANO1, UNKL, NUDT14, ZFP90, FAM110A, TSC22D3, CKMT1A, AKAP8, GLCE, CCDC3, TMEM186, RPS6KA5, FIBCD1, ADGRA1, STT3A, MMP24, MAPK8IP1, CHGB, KATNAL1, LZTS3, ARHGAP28, CTU2, SLC35C1, GARIN5A, PTPRT, CENPP, PSD, CYP2A7, SENP3, CABIN1, DCUN1D2, SNPH, HACD1, FHIP1B, GLT1D1
Column: elife-70779-fig8-data2.xlsx-Raw_enrichment_results-Unnamed_309
Caption: of the adjusted p-value of each term. See also Figure 8—source data 1 and **Figure 8—source data 2**  Enrichment results of the genes in the consensus module (colored ‘turquoise’)

Genes (347): HS6ST2, RSPO4, CACNA1C, RUSF1, TUBB3, CTU2, RFC5, SYT1, CASK, MRPL10, REPS2, MMS19, ANKLE2, N4BP1, VPS33A, CSNK2A3, LTBP4, CELF4, TUBB8, CDC25B, OPTN, PKNOX2, SPINDOC, ASMTL, HDX, LRRC49, ATP6V0A1, HSDL1, SLC7A6, RASL11A, ZNF213, GATD1, FJX1, FKBP1A, TSLIG3B, DMXL2, CDCA5, PRPS2, ZCCHC2, SDCBP, WSB2, NCAM2, DYNLT3, RTL6, SYS1, LDOC1, ZSWIM9, UPB1, ARHGAP36, GNAZ, FBXL16, RAC3, ZNF534, SMIM10L2B, NMT2, INTS6, MBD1, AP1G2, PPM1H, NBEA, MAPK8IP1, REX1BD, HEATR3, JPT1, PTPN3, CALY, RAB27B, NDRG4, EIF3L, NLRP2, SLC9A7, FBXW2, DPYSL2, DHRS13, RNF26, ABCC1, NEXMIF, IGLON5, KPNB1, TULP2, CYRIB, INCENP, DBP, NRXN2, TVP23B, LIAT1, SYN1, CPLX3, GPRASP1, CRY2, ZC3H7B, GMPR2, TTC9, DNAJB5, FTSJ1, TRIM3, RNF41, CTSF, ATP23, RPA1, MAZ, ATL1, PLPP7, FGF14, SEMA4G, ZNF584, AP2A1, SKA3, RAD23A, RIMBP2, DNAL4, GRK5, STIP1, RDH13, TUBG1, NDEL1, CHGA, CHRNA4, ECPAS, CDC6, TNPO2, TUBA1B, GRB2, ZNF180, NUDT14, TANGO6, SLC32A1, SPAG4, WIZ, TIMM22, ARVCF, MOCOS, NOS2, OPCML, PLCXD1, TMEM184B, EIF2S1, PGRMC1, NAP1L3, NCBP1, SLC68A1, SLN, PACSIN2, SENP3, LRRN4CL, PRKACA, RNF121, BRINP1, PLEKHA1, NRGN, BAG5, TMEM106C, JAG2, LRRK2, EXOC6, ZNF592, FAHD1, HSP90B1, DPAGT1, PDCD7, DGKZ, TUNAR, USP11, ATP1A3, NALF1, AP1S2, PROSER3, TPBGL, LILRB5, LONP2, KCNAB3, PPP1R3F, C2CD5, TRIM72, UBQLN2, PPP1R16B, ITGA3, MAP6, PIGT, RORA, KRAS, UPF3B, DBF4B, B3GLCT, FXR2, GALR2, GALNT16, IGFBPL1, INSM1, KISS1R, SLC17A7, ASPDH, FBXL19, LRP3, ULK3, ANKRD27, ATXN7L3, CERK, KIF12, MAPK8IP3, ZDHHC15, KAT7, CYP1A1, CDKL5, CDH3, OTUB2, COMMD3, FAM161B, TRIB1, BECN1, TLE6, GARIN5A, RAB12, LIN7B, UQCC1, TNK1, SREBF2, GLYR1, RAP2A, HSPA14, ALKBH5, ESRRA, NPTN, GLT1D1, TRPC6, DPYSL4, CA10, SLC30A4, SRSF6, TBC1D24, CDT1, ADGRB1, PABPC1L2B, DNAAF9, COL2A1, MAFG, ZNF335, GDI1, METTL15, CKAP5, CDH8, USP35, RWDD2B, PMM2, NPM3, METTL22, VAT1L, SLC29A2, NPHS1, CEP76, ZFYVE1, ST8SIA3, TP53I11, SDR9C7, GPR68, LPCAT4, FBXL15, SULT1A1, KSR2, GLOD4, MIEF1, ZNF484, SLC2A6, STAM, CBLN4, GABRA5, ZG16B, SMIM10L2A, CALCOCO1, KNDC1, MED26, FAM163B, PAK1, ENO2, GLE1, ARIH1, PI4KA, AP2A2, PPP1R3E, RASSF7, NECAB3, RAB18, FAM222B, MMP17, PAK5, FHOD3, DCAF11, PDK3, PRKCB, USP12, TADA2A, DOC2B, ATRX, WDR25, ZNF562, TRMT6, LSM14B, PLBD2, ZFP28, MBD2, ATP7B, ESRP2, YWHAB, SEC23A, GAS6, BTBD6, GAD2, CNNM1, PTGR3, CIPC, RNFT2, DOK4, TGM1, ZNF544, KCNV2, MCU, SLITRK4, CHP2, FBXO3, TIPE1, INVS, ZNF77, CACNA1I, SEZ6, HYLS1, ZSWIM4, PUS7L, GNG10, ZBTB25, QTGAL, ARID3C, MED6, GIT1, NSF, STN1, UBOX5, HAUS2, TRPC5, STRN4, FANCA, ZNF814, WDR76, TTC39B, SIX4, DACT3, PAK3, DLK1
Column: elife-70779-fig8-data2.xlsx-Raw_enrichment_results-Unnamed_310
Caption: of the adjusted p-value of each term. See also Figure 8—source data 1 and **Figure 8—source data 2**  Enrichment results of the genes in the consensus module (colored ‘turquoise’)

Genes (348): ANKRD52, BSCL2, HTR2C, RBM12, MPHOSPH8, PORCN, PPP1R1A, SPIRE2, IL13RA2, SYT5, KRABD5, RBBP7, RALBP1, NLK, INTS5, CBLN1, FAM133A, STOML1, EEF1A2, CNTN1, ULK3, PDZD7, CYP26A1, GOT1, SGSM1, WNK2, ADCYAP1, ZSCAN18, SYT16, GPC3, NF1, NLGN2, TUBG2, ASB8, AFF2, NUMBL, CDK16, TMEM229B, STK26, NACC1, CSTPP1, PTF1A, ADAD2, VPS26B, MEIOB, FAM171A1, AP1M1, PIN1, ATRX, SMPD3, PALM3, ACTR5, ARC, TANGO6, WAC, TLE6, RHOXF1, KIRREL2, ARSF, DHRS13, SLC66A2, TAOK3, SPRING1, DGKZ, ANKRD26, CACNB2, RNF157, PDE2A, USP11, SGCG, DDX25, AQP11, ZMYND11, AMN, CDT1, FXR2, PFKM, EFNB3, KRT17, STX1B, PRRT2, TAFA5, ZNF610, RBP5, TMEM117, CCDC88C, SACK1D, GPRASP2, GGA3, FBXW2, CHAMP1, MARK2, NOTUM, TRAPPC6B, PIGT, CCDC87, GP6, NEDD4L, GALR2, ULK1, HPRT1, NMT2, VPS53, GDAP1L1, DEAF1, VCP, MAGEE1, CNMD, TMEFF1, LIG4, ASMTL, PDPK1, CCNDBP1, CDH7, ANKRD2, TMEM38A, ECD, RPH3AL, GJD2, TOMM34, AKAP5, RNF24, MYH10, GNG10, TMEM59L, ALG11, AP1G2, STMN4, PPP1R13B, DDX24, SLC16A7, NKPD1, CELF4, NANS, TDRD12, AP2A2, RUNDC3A, GALT, ECPAS, INPP5F, PPP6R1, RPS6KA4, LRRC4C, HEATR3, CACNG3, HACD3, DUSP14, PRKCB, RPRML, LRRC4B, GRIK5, ARFIP2, RFC5, TVP23B, DGAT2, APP, KCNK4, FHOD3, BOLA2, GLT8D2, KCNIP2, TSPAN7, C14orf132, ABR, ADAM11, COASY, SNAP29, FASN, TOX3, UGCG, PTGES3L, VPS51, UBL4A, COL27A1, ADAMTSL2, TBKBP1, CHRM4, KREMEN2, STK32C, ZNF324B, ITGA3, COQ6, ATRN, WDR7, SMIM10L2A, GRIN2A, CRIP2, MUC6, HES7, TMEM186, DNAL4, SLC35D4, PLA2G15, MRM3, MAST1, RASL11A, TNFRSF13C, SIRPA, TEF, BEGAIN, PRPH, SP6, NUP50, USP47, BTBD6, ARK2C, DHRS2, PANK2, ZNF28, METTL22, BBS4, ACOT4, SUDS3, POLE, CBFA2T3, SLC39A9, SS18L1, GGT7, ABCG4, COX11, IPO5, NOMO3, CPLX3, TAB3, MAP3K9, NAB2, PRDM11, TRIM69, GSTO2, SCAF1, ALPK3, RASGRP2, BEAN1, SPRN, NUDT14, NHS, TANGO2, OR1F1, TMEM143, LRRN4, FUT1, TTLL1, ZXDB, MCHR1, IPO4, KLHL35, SYNDIG1, TEX30, STEEP1, NUDT10, MOAP1, PRDM10, SLITRK4, LYSMD2, NIN, RTN4RL1, RUSF1, DHDH, USP2, NARS2, DBH, SLC1A1, RABGGTA, NSMAF, PGK1, POLR2E, AP1S2, SLC12A5, RASGRP1, SLC9A7, CORO6, THAP10, CNTNAP3, ADSL, ANKEF1, AURKA, CDYL2, C20orf202, DCLK1, ATF5, DEF8, ZNF41, FAM24B, SLC35F2, FBXW8, ASAP1, PDHA1, FKRP, CYRIB, MAPK8IP1, MORN4, LIN7A, ZNF470, UBE2I, CLUL1, HSPA14, GNA11, GRP, CBX6, ZDHHC22, RIT2, SNAPC3, BCAT1, CA12, ELK1, FASTKD5, SEZ6L, PABPC1L2A, ACP2, KATNB1, PDK2, ACRV1, C19orf73, ACTR1A, DENR, GOT2, B9D1, FRY, C10orf95, ADGRL1, FKBP4, DPY19L2, PTPRS, GRIK1, NPAS4, HAS3, SPTAN1, STT3A, ERVK3-1, SKA1, ZNF711, CTXN2, GIT1, TUBGCP2, KCNA4, BMAL2, MAGEC3, GPI, POMT1, APBA2, CEP126, MTCL1, RPP25, WFDC2, SPAG4, RAB14, FLT3, CAPRIN1
Column: elife-70779-fig8-data2.xlsx-Raw_enrichment_results-Unnamed_311
Caption: of the adjusted p-value of each term. See also Figure 8—source data 1 and **Figure 8—source data 2**  Enrichment results of the genes in the consensus module (colored ‘turquoise’)

Genes (349): CDON, EGLN2, EFNB2, MARK4, NKRF, ABAT, TTC9C, SYT13, SYNGR1, SCAMP5, ARHGEF17, LRFN3, PHF20, SFXN2, SYT3, THNSL1, UNC13B, CABLES2, CHGA, CDC25B, PLEKHD1, CORO6, SAFB, CCNA1, GPR176, HPS4, MTUS2, RAI2, DBH, SNPH, KLHL26, SYNGR4, RMC1, TEDC1, EPB41L3, RPS6KA6, SLC43A2, CMTM1, LRRN4CL, SLC68A1, ARMH3, TULP2, PTPRT, FLYWCH1, RNF112, RGS6, KL, ZNF267, EPS15L1, GRIK4, TBC1D25, CNMD, CBARP, DIAPH2, GTPBP3, ITFG2, KCTD14, NPAS1, CATSPERZ, ST8SIA5, CHIC1, CENPN, TRIM72, TESC, GPATCH1, TRIM35, EVPL, CCR10, ATF7IP2, GRK3, HLF, CDK16, DDRGK1, TOLLIP, NPIPB12, G6PD, RAD23A, KLHL13, PGAM5, ARHGEF9, VAPA, CA8, BTBD6, SPTBN2, ZNF263, SYNE4, FAM120A, SLC6A4, ZSCAN29, NR2E3, NMT2, CCDC62, GSKIP, CYP2E1, NOPCHAP1, ARHGAP28, PRMT1, TOX3, PLPP6, SKIDA1, WFDC2, NXPH4, ZER1, MUC6, ARG2, GDPD5, ALOXE3, ZNF584, MLX, LIN52, ATP6V1G1, SPRED1, ZNF574, GPRASP3, PGK1, TBKBP1, DIP2C, NANP, PRR15L, STK24, PELI3, CPAP, PLPPR1, DCAF4, NHS, CBFA2T3, USB1, CELF4, ACRV1, APLP2, MAP2K1, SPTB, ARMCX1, SPATS2, MORN4, ZNF468, ZNF41, LBHD2, ABHD12B, SACS, SLC23A2, PPP4R4, SNAP25, ZFP90, ZKSCAN2, DCC, DDX10, ATRX, STMN3, EFTUD2, CHRM4, SUSD1, USP11, RANGRF, TMEM63C, ELK1, JPH4, DLK1, ZBTB45, CACNG3, TMX3, PRPSAP1, TEF, IRS2, NOP9, MRPS16, RAB14, THYN1, PMM2, FAM171A1, NRXN2, BIRC2, KLHL42, RDH11, RCOR2, WDR44, DGKZ, CPNE7, KLK7, MGAT3, CRIP2, LIAT1, DDX25, HERC1, PSTK, PARP2, AFF2, DNAJC25, PPHLN1, RAC3, CS, RDH13, PPFIA2, MADD, RUNDC1, NIP7, NTRK3, MIEF1, RCVRN, TMEM200C, SMIM17, CARMIL3, NUDT11, CALY, KRABD5, RTL8B, TIMM10B, RBFA, MASTL, PIGT, TCF25, ASPHD2, MPPED2, TMEM191C, BEAN1, CES5A, RBP4, TDRD9, ARK2C, CHUK, ATP6AP2, ACP2, UGCG, SEZ6, THY1, CSNK1D, CORO2A, SRRM4, LANCL3, DESI1, TLE5, PUS1, RAPGEF1, FZR1, KCNC3, TENM4, PDCD2L, HPRT1, EPS8L2, HCN4, NPTXR, TIAM1, ASB8, CYP1A1, PI4K2A, PRKACA, ASAP1, SLC7A6, NOP56, PPP1R9B, SYNGR3, IER2, SACK1G, MEAK7, PHF24, MICAL2, SORCS3, BRD3OS, GPR179, TNFRSF11A, RIMS4, GSS, LRRC37B, KANSL2, TM7SF3, CSTF1, PPP1R16B, SLC9A6, ZNF329, MAMLD1, SETBP1, PDHX, CDIPT, RBBP7, PNMA1, AKAP8, BRSK1, WNT11, GRP, EBP, SLC25A17, CCNY, FLT3, PPP6R1, XIAP, COPS2, WSB2, MTHFD1, ENTREP2, TMOD2, UBR7, RNF41, NLGN4X, TGM1, RELCH, SMIM45, PWWP2B, KICS2, EFR3A, LHB, NTHL1, NELL2, PKMYT1, VMA12, SORD, ADAMTS5, RNFT2, PLEKHA1, AMBRA1, MAP7D2, C10orf88, PSCA, SFXN3, SH3GL2, SUDS3, KCNAB3, ZNHIT2, FAM171A2, GALNT9, ALG12, DPH1, TTLL12, NYNRIN, CCDC188, RNF24, CLCN4, MINDY3, ULK3, HSD17B12, PLCB4, LHX6, GEMIN4, PCDH8, CLSTN3, ACOT8, CRK, SUGT1, TP53RK, ZNF181, TAFA2, SLC35G6, NFE2L1, ACLY, UNKL, ZNF28, SHFL, FANCM, HAS3, MAP4K2
Column: elife-70779-fig8-data2.xlsx-Raw_enrichment_results-Unnamed_312
Caption: of the adjusted p-value of each term. See also Figure 8—source data 1 and **Figure 8—source data 2**  Enrichment results of the genes in the consensus module (colored ‘turquoise’)

Genes (348): TIGD7, RRAGA, THRSP, GNAO1, ZNF181, TRMT2B, LCTL, DCAF12L2, ZNF267, EIF2AK4, CWF19L1, LEO1, MYH10, TUNAR, RAB18, CDC25B, CMTM4, HAPSTR1, DMXL2, CKAP5, RAB15, POLE, PTPRM, TRIB3, RHNO1, TBC1D25, PNMA1, DHDH, ST8SIA5, VAT1, C12orf75, USP22, PTGIS, AS3MT, CYP2A6, CCDC177, FAM24B, ADSL, CPT1C, SCO1, PIP4P1, CRTC1, B9D1, LGI1, ALOX12B, INPP5A, PIP5K1C, DCAF4, ZSWIM3, UNC13A, SLC43A2, XYLT2, HSD11B1L, LDOC1, CDON, OLFM4, UBE2S, GSPT2, MMP24, SLC5A2, AFG2B, KLHL1, GALR2, WDR44, PANK2, RABGGTA, LARP4B, GARIN5A, SFXN2, ZNF410, ZKSCAN2, MPHOSPH8, CARMIL3, DKC1, GNG10, MN1, GATD1, MGAT3, ATP6V0A1, DNAJC24, IFNAR1, WDR5, SUSD1, CDCA5, ACAD8, REPS2, PGAM5, CACNA1G, POLR2A, MC1R, ANKRD52, AMBRA1, DBNDD1, TECTA, MADD, STS, LY6K, PCDH19, PANX2, NF1, SYNDIG1L, PPP3CB, IDS, SLC25A15, CDH3, ZNF169, HDX, LURAP1L, MAZ, SLC38A1, CSTF2, SPATA2L, GALNT9, SLC35C1, MAB21L1, CAPN1, TMEM223, HCCS, ZBTB25, ZNF25, OTUB2, TMEM268, TOP6BL, SCAMP5, SRSF6, GNA11, GABBR2, CD99L2, UBE2L3, RPS6KA3, ZNF468, XKR7, DNAJB5, GVQW3, KCNH3, FAM171A1, TMEM266, GID8, PRICKLE1, RHOT1, KLHDC2, YWHAB, INIP, MBD2, PABIR2, HES7, ADAMTS8, FBXO22, KLK5, CLIP3, PI4K2A, C19orf73, SLC35E1, ZNF215, SLC38A8, SYTL2, XK, FOXK2, TOP1, ZSCAN1, GPR158, MOAP1, HS3ST4, ASPG, DAB2IP, PMEPA1, ANKRD29, BMAL1, SEZ6L2, RILP, SULT4A1, SLC2A14, TUBGCP5, L3MBTL2, DESI1, NPTN, AVPI1, RTL1, DCAF11, HPS6, BCL11B, SLC7A1, SRRM4, SYCE1, TAOK3, RASGRP2, ISM1, GSK3A, USP7, BRSK1, SYN1, HDHD2, WFDC2, CNTNAP1, TG, PKD1, HPS4, CCDC184, AMER1, CLVS1, BSCL2, GLOD4, PTK2B, VPS53, PARP6, ZCCHC18, PTER, MINDY3, EFR3A, PLCXD1, FBXO21, TSPAN18, ZNF74, STEEP1, MAPK8IP3, CD226, ABCB9, KAZALD1, GOLGA8H, RBM18, RWDD2B, FJX1, CDS2, BICDL1, ZCCHC2, EPS8L1, SLC23A2, NDRG3, R3HDM2, TBCEL, CELF1, CASK, TMEM185A, TMEM179, ANGPTL6, NEXMIF, DET1, ERCC2, ARHGEF7, EXOSC6, PPM1H, MMP15, SGSM2, NALF1, MAPK6, SARM1, ARK2N, XPOT, UBE2O, ACTN1, CHST15, ARMCX3, WDR88, ZNF630, CHRM4, MRPL10, GRIK4, LMAN1L, CSNK1G1, DNAJC5, SCML2, GRIN2D, CRIP2, FXYD7, FSIP1, TMEM200C, EIF5, TNFRSF11A, RIOX1, PTHLH, CHTF8, PRMT7, OTUB1, SNN, TNFRSF13C, MEIOC, LAMP5, SIRPA, BRSK2, NYNRIN, RTL8C, PTPRA, USP10, ATP8A2, TBC1D13, NOG, MAP6, MIP, GNAL, ADNP2, CBX7, RUSC2, DPP3, ZNF778, PACSIN2, RALBP1, CTSA, RNF113A, ZNG1F, TRIM9, ADGRL1, ZNF41, WDR13, COMMD3, MNT, PGAP4, PATE2, SOCS7, ITFG1, KLHL42, ZSWIM4, FAM168A, PDGFD, EPS15L1, NMT1, RPUSD4, RPS6KA6, NGB, CLDN6, MYADM, DUS1L, CORO6, NACC1, HRK, PCDH8, TOLLIP, ZNF132, BBC3, DLGAP4, RND1, NOVA1, ALKBH6, NPIPA9, SETX, SORCS1, KLK10, ESRRA, KREMEN2, RETREG3, SPRN, TEDC1, PCCA, TUBGCP4, C11orf87, NFE2L1, SLC6A15, UBE2Z, EFNA2
Column: elife-70779-fig8-data2.xlsx-Raw_enrichment_results-Unnamed_313
Caption: of the adjusted p-value of each term. See also Figure 8—source data 1 and **Figure 8—source data 2**  Enrichment results of the genes in the consensus module (colored ‘turquoise’)

Genes (342): C17orf75, ATRX, AARS1, SPTB, C1QL3, ZNF711, GABRQ, SMARCA1, UNC79, CELF1, MLLT3, RAB12, STXBP6, CELF5, CA7, HEXIM1, SUDS3, GALK2, CPNE7, ZDHHC24, AMFR, GNS, TMEM179, OLFM4, BTRC, TSPAN19, AP1B1, PAFAH1B3, WAC, MBTPS2, AAGAB, KRABD5, ZNF628, MEIS3, PITPNB, MBTPS1, HSP90AA1, CA10, PHKB, RAB22A, MAPK6, MCAT, CDS2, SIN3B, SMIM10L2A, C2CD4C, LONP1, CCDC91, ZNF845, DPY19L2, DYNLT3, SHBG, POLR3B, CAMK2G, UBE2Z, IER2, EEF1A2, COASY, KCNQ3, MNT, BTBD10, AMBRA1, SLC9A7, CS, CHRNA2, INHBE, FBXW8, PHOSPHO1, CIT, KSR2, CACNA1G, GGH, LRP3, ATG13, RNF157, GAD2, FITM2, CPLX3, PAFAH1B1, CAPN5, LHX6, AVPI1, GMPR2, SAMD10, C10orf88, HYLS1, TMEM35A, ARL4D, COL5A1, IL11, SLC35E1, RABGGTA, KCNJ12, ADGRL1, ICAM5, ADSL, UGCG, TXNDC11, GPR176, NDUFAF5, GLB1L3, UTP4, ZFYVE27, NR4A3, ASMTL, ERCC6L2, NDRG3, MRM3, DNAJC28, SMIM45, ZNF335, VPS35, PITPNM2, GEMIN4, RPS6KA4, MATK, WDR37, VPS26B, ADAM11, TAF4B, NKRF, LRRC37B, SLC6A4, PTF1A, PRPS2, MIEF1, SMPD3, TMTC1, SRPRA, GNG3, PRKCG, PORCN, SYNE4, CLIP3, HES7, BTBD3, DCLK1, BCAS4, SLITRK4, YPEL1, TMX4, ANKLE2, SRXN1, KIF3B, GLS2, RPA1, NIPA2, RAB40B, MINDY3, TESK1, NXPH3, PUS7L, ZSCAN18, CSTPP1, FANCA, RILP, PTGES3L, GRIA4, GNB5, RAB27B, MYPOP, NTHL1, MAGEL2, XIAP, TEDC1, DSN1, UNC119, UQCC1, OAT, ATF7IP2, CDH7, HIF1AN, FLRT1, HAS3, ZCCHC12, CD99L2, TMED8, TSPAN9, TCP11L1, TUBGCP2, CCR10, RIOX1, TIGD3, TOMM34, AKAP10, PCDH20, CYP2A7, KIAA0513, CDKL1, MZT1, ELK1, CDKL5, SC5D, RAB39B, TXNDC16, HDHD2, GALNT16, GRIN2A, AKAP8, FAM156A, DGAT2, GAS7, KANSL2, PRPF40B, NALCN, PEAK1, SCARF2, RNF20, GRIK1, ASTN2, NUDT21, L3MBTL1, PRRT2, CRY2, ZNF219, MOB2, ZNF30, CNNM2, VCP, THEM6, PCSK1N, TEF, TMSB15A, TECTA, PKMYT1, ME3, RPUSD4, PSPC1, FBXO22, MAP4K2, ARIH1, LRRC4C, LTBP2, MN1, RIC8A, PNPLA3, ADPRM, ATF5, COCH, SHROOM2, CD276, SOX1, WDR13, MTRF1, KLK7, TRMT61A, RHBDL3, MCHR1, RAB6A, ZNF324B, DISP2, PPFIA3, SCG5, INIP, SMIM10L2B, FOXJ2, ZNF410, TMEM266, LYSMD2, BICDL2, SLC8A3, UBL3, DDX24, PPP1R12C, PRPS1, MESP2, ASPDH, GSG1L, FKBP11, AMIGO2, TRMT2B, RNF24, DOC2B, SLC25A42, ZNF33A, RNF6, DENND6B, CYP2E1, VAPA, CYTH2, ST3GAL1, ST8SIA5, PPP6R2, RIC3, MRTFA, CFAP20, CEP170B, PIF1, UBASH3B, CBLN2, EPOP, C14orf132, FAM161B, OR2C1, PTER, LIG4, RAB35, ACOT8, KBTBD4, CTIF, PDHA1, TUBB3, MAPK3, KATNAL1, CEND1, ARHGAP20, VPS51, ZDHHC21, TSC1, ZC4H2, NHS, PGAM5, SLC35G1, LHB, MAP1S, USP35, ACOT4, TNFRSF13C, DOLK, PPRC1, ZFP37, FASN, GPHN, DGKE, ZNF829, APC2, TP53I11, AVP, WDR74, SLC12A5, MPPE1, CYGB, TP53BP1, RC3H2, XPNPEP1, IGLON5, RAB26, PFAS, SYT12, CYP46A1, ZNF324, NOP56
Column: elife-70779-fig8-data2.xlsx-Raw_enrichment_results-Unnamed_314
Caption: of the adjusted p-value of each term. See also Figure 8—source data 1 and **Figure 8—source data 2**  Enrichment results of the genes in the consensus module (colored ‘turquoise’)

Genes (353): EML1, DSN1, NDN, LYNX1, SLC25A45, PEAK1, MPHOSPH8, PSTK, GPR158, RPA1, FOXRED1, TUBGCP5, SHANK1, PLCB1, NIPA2, GLOD4, HSD17B12, NARS2, PDCD7, NIP7, CNTNAP1, VAC14, NTS, DGKH, OLFM1, PRR19, HACD1, GPI, ATP2A3, TTC9C, KCNC3, CSTF3, LRRC4B, LINGO1, NRXN2, SMNDC1, ATL1, SPRYD4, CCDC177, ZNF610, KATNAL1, ZNF324, TMEM117, RTN4RL1, SIRT3, BICDL1, FAIM2, ZNF367, ZFYVE27, SUPT16H, RHBDL3, LMO1, SMIM45, ARMCX1, CDIPT, GDPGP1, BCL2L10, COQ6, CASKIN1, ISLR2, MYADM, KNSTRN, TMEM106C, CACNB3, P4HA3, TOX2, SBK1, PFKP, RFC5, ADNP, GRIN3A, RANGRF, SBNO1, PKD1, NAP1L3, SYCE1, MAPK8IP2, CAPRIN2, ISM1, RUNDC1, TIMM8A, ZNF584, RTL6, SLC8A2, DOK6, UNC13B, TRIB3, UBE2L5, NOP9, SRPRA, ZNF628, WNT10B, FREM1, DBP, SRRM4, AFF2, ZC3H7A, CA10, M6PR, DPF1, EFNB3, SC5D, SLITRK4, SLC1A6, TEKT5, SKA3, PTER, TIAM1, NOLC1, UPK1A, PPP2R5B, STRN3, LIPG, HSDL1, C1QL3, ORC6, TEX30, DEF8, CALY, KLF5, NF2, PTPA, USP22, ARHGAP44, TBC1D30, EIF3C, CKAP5, OTUB2, TMLHE, PAK1, C20orf203, SIPA1L3, FAM219B, TRIM32, KBTBD4, COCH, CSNK1D, KICS2, CDK5R1, TLL2, BMS1, C19orf73, TRPC5, PTGES3, ATF7IP2, NETO1, SH3KBP1, ESRRB, NOVA2, XBP1, TMX3, NRG4, DDX25, DUSP8, MBOAT7, ABTB3, DCAF12L2, ZNF267, ARSL, TUNAR, DHRS13, COPB1, PHOSPHO1, SUSD1, SLC25A17, LPCAT4, ABHD8, PCDH19, THYN1, NAALAD2, TSPYL2, ZFP37, INA, MLX, PNMA1, P2RX5, C15orf61, BORCS8, MAPK8IP1, GINS3, TBCD, EIF2AK4, CCND2, NOVA1, UBOX5, PRMT1, SEPTIN6, PCSK1N, TTLL12, BSPRY, ZNF382, ST13, CHTF8, ACOT4, PCSK2, MLST8, GPX2, VAPB, NAPG, KLHL1, RBM12, ATG13, SPIRE2, CHRM1, ZSWIM3, ZGLP1, MRTFA, KCTD1, ZNF213, SGSM2, TMEM229B, SORL1, BAG5, MARS1, MLLT1, LIN52, SIRT4, BHLHE22, CCDC25, RBM18, ZFP90, SPATA2L, SMIM10L2A, SAMD15, PIK3R2, GBA2, PIP4K2B, ARHGEF7, KITLG, PITPNB, GSE1, NMRK2, SHC2, MSANTD4, KLK10, NSDHL, CACNA1A, AHNAK2, PDCD11, PI4KA, FAM117A, LIAT1, GNAL, AFG3L2, KLHL9, PDHA1, PGK1, GPRASP1, CLCN4, DPCD, PNMA3, C1QTNF4, SIK2, VAMP2, ZFAT, CDH22, SLC5A3, DTWD1, SLC35A2, STX17, NUDT21, BBS4, AP3M1, PRDM11, OGFOD1, SORD, IQSEC3, SLC25A22, AKAP1, PLK5, TMTC1, ACOT9, JMJD6, ZNG1E, CRHR1, AVP, RRAD, ZNF839, ADRA1D, BLCAP, STMN3, TP53RK, BRSK1, VAPA, ANKLE2, LONP2, HDHD2, EFTUD2, CDK8, WDR7, GPR137C, MADD, TCF20, GRIK5, KCNK4, CLDN6, JHY, CDK16, ADAM20, NKX1-2, TG, TRAPPC2, CHGB, ZNF630, CCDC106, SYS1, RAI2, SCRT2, ATP6AP2, WNT11, GABRB3, GRK2, SCO1, SLC39A9, PGRMC1, RABGAP1, MPP3, ADSL, GSKIP, CCNA1, SFRP5, DYM, TOM1L1, MZT1, SERINC3, REXO5, DCUN1D2, ZNF174, SEMA4G, FZR1, C17orf75, PJA1, ADAMTS13, TESC, ZNHIT2, WIZ, ANKRD26, ZNF48, BCR, TMOD2, TGM1, MYO5A, SPOP, CEP170B, NRIP1, RHOT1, CTSF, SLC25A14, MED26, CUL2, SARM1, EBP, FTSJ1
Column: elife-70779-fig8-data2.xlsx-Raw_enrichment_results-Unnamed_315
Caption: of the adjusted p-value of each term. See also Figure 8—source data 1 and **Figure 8—source data 2**  Enrichment results of the genes in the consensus module (colored ‘turquoise’)

Genes (347): CAMKK1, GRIP1, TMEM38A, TPTE2, RETREG3, ZMYM3, NIN, FOXRED1, DDX3Y, SLC9A6, CALCA, RASGRP2, SHANK3, PNMA6A, HDX, CD226, C17orf75, ZNF618, PKIG, SLC25A15, RHBDL3, EIF2S3, RTN3, ZNF263, RAD51AP1, ANKRD13D, CHST15, DGKZ, SCYL1, GABRA5, SCARB1, GLS2, FANCA, GOLGA7B, PHF20, CASK, ZNF689, TMEM145, ZCCHC3, HEXIM2, PTGR3, ZNF845, FTSJ1, RNF215, PDZD7, BAHD1, SHANK1, WDR44, UCHL3, ASIC1, RIC8A, PRDM4, HABP4, MFSD11, AFF2, PPP4R4, SNRPN, LIN52, MMD, PLEKHD1, GUCY1A2, RNF113A, CDCA5, DPH1, ZNF526, PNMA1, RANGAP1, CYP2E1, KLF5, DUOX2, SMC2, IGFL4, HCCS, CDH3, FAM110A, SLC2A6, TMEM8B, MYO5B, MNT, TEKT5, COL2A1, PORCN, ACOT8, ZNF774, NNAT, NUDT4, DEGS2, KAT7, BOLA2, CAPRIN2, CLEC16A, CYP7B1, TM9SF3, CATSPERZ, SULT1A2, TRAF3, PNMA3, VAT1, SLC25A17, RASL10A, PPP1R13B, PDCD11, ZNF597, GNPNAT1, SORL1, SOHLH1, ZNF658, ACAD8, ACTR5, RAB15, XPOT, TAOK3, KLF16, KCNJ12, CMTM1, FAM180B, TRMT6, IDH3A, NECAB3, AKAP11, ZSWIM4, MRM3, C1QL3, GVQW3, DACH1, MAP2K5, TTC39B, SH3KBP1, EEF2, OTUD5, NCAN, MFSD12, AQP11, SPINT2, DPF1, FDX2, FBXO21, FDXACB1, ZNF582, GARIN5A, UBASH3B, SCML2, PGP, ARL2BP, KCNG1, SLC8A3, RSL1D1, RTN4RL2, SKA3, SLC25A23, CHMP1B, GATC, TRMT2B, FAM133A, RAB35, AARS1, RABGGTA, UBE2G1, SLC27A2, FASTKD5, ZNF875, GLRA2, PDE4C, OGFOD1, USP25, SNAP29, SYNDIG1L, PGM2L1, KRTAP5-1, NELL2, CES3, GAS6, GNB5, B3GLCT, SOX1, CA11, STAM, TBC1D25, DISP2, SEZ6, MLST8, NAPA, PIM2, NRSN2, GPRASP2, ARMCX3, HDIP1, VRK1, LOC102724594, CAPN1, GNAS, SDR9C7, DENND5B, PPFIA3, ARHGAP36, RANGRF, TRIM66, CDKN2A, SLC9A5, CCDC87, CKAP5, HSFX1, DDN, MAP7D2, AP2A1, GAD2, DUSP5, WASF3, SLC2A11, MAPK6, DDRGK1, RRP7A, KLK5, HCN4, SFRP5, QTGAL, ELOVL3, ZNF503, FXYD7, CIT, JAG2, INIP, ST8SIA3, PRKCG, G6PC3, LASP1, CDIN1, GNAL, GTPBP3, ZNF410, LRRC37A2, SEPTIN3, XBP1, TSPAN18, SULF2, ST3GAL1, BFSP1, TENM4, TMEM132E, PEAK1, ERC1, FBXO3, MASTL, CTIF, N4BP1, RBM23, KHDRBS3, ZNF41, SEH1L, EPX, KCNB1, KITLG, WSB2, MAP2K1, NPM3, AP1M1, NUP93, UTP14A, ELP3, HSPA8, PSMD13, TP53TG3D, SRPRA, ARG2, TMEM223, FOXK2, ST13, BECN1, IGLON5, FITM2, ABRAXAS2, NXPH3, RUSC2, INVS, SIRAL2, AKAP8, PRNP, BSPRY, PAK5, FGF9, STRBP, MADCAM1, MPPED1, MYZAP, NYNRIN, SEZ6L2, SYT13, ASB6, ADPRM, SRXN1, AHNAK2, FGF13, LILRB5, CALHM1, MAGEL2, CDK5R1, MEAK7, HSPH1, AP4S1, TCF25, COX11, MPHOSPH8, C16orf95, NDEL1, EFNB2, ARHGEF25, LDAF1, VSTM5, ANKRD29, SEL1L, VPS53, C14orf132, AP2A2, BRINP1, MADD, PITRM1, CCNY, MACROD2, RABGAP1, RET, ELAC2, DOK6, PNCK, STRN3, FKBP11, CALB2, UTP4, IRF2BPL, BORCS5, FAM117A, TIRAP, CPLX3, B4GALT6, CHD3, NPHS1, STS, IL11, MAGED2, ZNF667, KCNE2, NKRF, LY6E, MED6, ZNF335, ARMCX1, RPP25, HUNK
Column: elife-70779-fig8-data2.xlsx-Raw_enrichment_results-Unnamed_316
Caption: of the adjusted p-value of each term. See also Figure 8—source data 1 and **Figure 8—source data 2**  Enrichment results of the genes in the consensus module (colored ‘turquoise’)

Genes (351): EPB41L1, WNT5B, GABRG3, BCL11B, VSTM2L, MUC6, GPR12, SNAPC3, SGSM2, MYO16, PRMT5, MBD1, CELF1, B4GALT5, RTL8B, TCF20, GIT1, RBBP7, LENG9, ADAM12, DCC, RBM20, POLR3F, TMEFF1, EPS15L1, LIG3, LPIN2, GEMIN4, MAZ, ZNF529, LRRC4B, UPF3B, TUNAR, EDN3, NPTN, CIC, PTGES3, ULK3, ZNF618, TMOD1, ST3GAL2, CFAP119, SNN, TTC9, MEIS2, KREMEN1, L1CAM, ADAMTSL2, ATP2A3, LRRC36, TUBG1, RAB40B, ZW10, AP4S1, TOR1A, TIMM22, TRAPPC2, NEDD4L, HAPLN4, HOMER3, KLK7, TIMM8A, CIAPIN1, FAM117A, HS3ST3B1, WSCD2, ZDHHC5, BCL2L10, BEX5, TOMM34, RNPS1, ENOX1, NDN, TMEM143, LZTS3, LCTL, SUDS3, ZNF711, NETO1, KIAA0513, TP53RK, KCNAB3, SLC23A2, DMXL2, TIGD7, NIPSNAP3B, PLCXD1, PPP1CA, GPHN, SRP54, SLC38A1, WNT3, CTSA, ZFP37, ASPG, FUT1, FLRT2, RASGEF1A, FAM234B, VPS35, ZFTA, KNSTRN, RCVRN, PSPC1, ATP9A, CDS2, ATRN, ZFAT, SLC35C1, VAT1, TANGO6, NEFH, SHROOM2, BICD1, TIRAP, SEPTIN6, CHAF1B, HAS1, ANKRD42, NOVA1, F7, SACK1D, FAM135B, MGAT5B, PNMA6A, FRY, NRIP3, SLIT1, ASMTL, ALDH1A2, SNX32, RSPO4, ZNF248, UPB1, SYNJ1, CRB3, GAREM1, C1QTNF4, LMO7, KAT7, WARS1, KCNT1, PSMD11, TIGD3, PNPLA3, CSNK1G2, ZNF667, RAB18, ELK1, BRI3BP, PRKCG, HDAC5, KCNIP2, LINGO1, NONO, DBNDD1, OAT, CRYM, ZNF570, ESRRA, TERF2, CHRDL2, MAP3K9, KBTBD6, MZT1, MRPL42, RANGAP1, ASIC2, ABHD12B, MCMDC2, STRBP, CHRM4, POLR3A, MMP21, BFSP1, UNC45A, YEATS4, CRHR1, GLCE, CX3CL1, NOG, P2RX6, ZBTB7A, RAB35, LTBP2, UBQLN2, SLC9A7, UNC119, PIK3R2, LASP1NB, DRG1, ARL4D, TAC3, DENND1A, NRIP1, DNAJA4, GGT7, IFT38, RAP1GAP2, TMX4, RBFA, PNMA6F, SNRPN, UBE2S, CACNB2, NEURL1, KIRREL3, OCEL1, NUDT4, SPIRE2, ZNG1C, MC1R, PNOC, EBP, SLC25A14, MPHOSPH8, DYM, PROSER3, KSR2, PPP5C, RNMT, JAG2, SACS, GLB1L3, SULT1A1, SNURF, TRIB3, ZFP28, WDR74, CALHM1, PGS1, KCNG2, AKR1E2, PALM3, NUDT14, MYBBP1A, CAPN5, RNF43, CDKL5, GBF1, FOXRED1, CLMP, APP, MAMLD1, PRMT1, ANKRD26, TVP23A, NUP93, NDUFA9, TMEM132E, RTTN, ZNF821, TP53I11, DESI1, UNC119B, JHY, CNFN, KLK10, GTSE1, BMP4, NOS2, GSKIP, CSTPP1, ZSWIM9, CCDC177, AFG3L2, ZNF473, LIN52, PNPLA5, KIF12, WNT10B, LBHD2, GOLGA7B, NOP9, TESK1, GRIPAP1, OR13J1, GNS, PKP3, DENND5B, SIRT3, CNKSR2, IDS, SMARCD1, TUSC1, HNRNPL, MYO5A, SERINC3, SYNDIG1L, GPRASP3, ACTN1, ISM1, PACSIN2, TLCD3B, TBC1D25, MAP4K2, CIPC, XIAP, CNNM1, ARHGAP44, HLF, UBASH3B, SLC30A4, ELMOD1, RHEBL1, PDE4A, PDK2, PCDH19, PARP2, INSC, GSPT1, MAP7D2, PFKM, CES4A, MED26, NRSN2, ST13, GATC, NETO2, OTUD5, FBXO31, SPTBN2, NDEL1, PIP5K1C, TAB3, NRG4, SYCE1, HACD1, FGF13, CMTM4, PGP, ZNHIT2, SFXN3, ZNF410, TTC39C, CHMP1B, CIT, FBXW2, NARS2, IFITM10, CBLN1, CACNG8, RPUSD2, SCRT2, PTGIS, UCHL3, PDHX, GPR83, LY6H, WDR13, HCN2
Column: elife-70779-fig8-data2.xlsx-Raw_enrichment_results-Unnamed_317
Caption: of the adjusted p-value of each term. See also Figure 8—source data 1 and **Figure 8—source data 2**  Enrichment results of the genes in the consensus module (colored ‘turquoise’)

Paper: PMC9005191 (part 35 of 167)
